Source: Rummagene, which extracts columns of genes from supplementary tables. Genes are given as human symbols even where the study used another organism, and not in the table's order.

Genes (22): AHR, AHSA1, BCL2, CDK5, CDK5R1, CYP1A1, ESR2, FN1, GSK3B, IL1B, IRAK1, MAPK8, MAPT, NFKBIA, NGF, NLRP3, NOS3, PLAT, PRKCB, SERPINE1, VCAM1, VEGFA
Column: DataSheet3.XLSX-Sheet1-RB1_target
Caption: Click here for additional data file

Genes (164): ABO, ACVR1B, ADH1B, AKT1, ALDH2, APC, AR, ARHGAP24, ATM, ATR, AURKA, AXIN2, BARD1, BAX, BCAR3, BLCAP, BRAF, BRCA1, BRCA2, BRIP1, BUB1, BUB1B, CASP10, CASP8, CBLIF, CCND1, CDH1, CDK2AP1, CDKN1A, CDKN1B, CDKN2A, CHEK2, CHRNA3, CHRNA5, CIB1, COL1A2, CTNNB1, CTTN, CYP1A1, CYP2A6, CYP4F3, DAB2, DCC, DLC1, DLEC1, EGFR, EHBP1, EIF4G1, ELAC2, EP300, EPCAM, EPHB2, ERBB2, ERCC1, ERCC6, ESR1, EZH2, FASLG, FGFR2, FGFR3, FGFR4, FH, FLCN, FOXE1, FUT3, GALNT12, GAST, GIP, GIPR, GSTK1, GSTM1, HABP2, HEPN1, HIC1, HIC2, HMMR, HOXB13, HPGDS, HRAS, IFNA1, IFNA13, IL1B, IL1RN, IL32, IQGAP1, IRF1, KLF6, KRAS, LIPF, MAD1L1, MAP3K8, MCC, MCM7, MLH1, MLH3, MPO, MSH2, MSH6, MSMB, MUC5AC, MUC6, MUTYH, MXI1, NCOA3, NKX2-1, NQO1, NQO2, NRAS, OPCML, PALB2, PALLD, PBOV1, PDGFRL, PHB1, PIK3CA, PLA2G2A, PMS2, POLD1, POLE, POSTN, POU2AF3, PPIG, PPM1D, PPP2R1B, PRKN, PSCA, PTEN, PTPN12, PTPRJ, RABL3, RAD51, RAD51C, RAD51D, RAD54B, RAD54L, RB1, RB1CC1, RHBDF2, RNASEL, RNF43, SASH1, SCAI, SDHB, SDHC, SDHD, SFRP1, SLC12A9, SLCO6A1, SMAD4, SMAD7, SNCG, SRC, SRGAP1, STK11, TFF1, TGFA, TGFBR2, TLR2, TLR4, TP53, TP73, VOPP1, XRCC3, ZFHX3
Column: DataSheet3.XLSX-Sheet1-gastric_cancer_target
Caption: Click here for additional data file

Genes (45): AKT1, APP, BRCA1, CAND1, CCDC8, CDK2, COPS5, CTNNB1, CUL1, CUL3, EEF1A1, EGFR, EP300, ESR1, EWSR1, FBXO6, FN1, FUS, GRB2, GSK3B, HDAC1, HDAC5, HNRNPA1, HNRNPU, HSP90AA1, HSP90AB1, HSPA5, HUWE1, IKBKG, ITGA4, MCM2, MDM2, MYC, NPM1, NTRK1, SIRT7, TP53, TRAF6, UBC, VCAM1, VCP, VHL, XPO1, YWHAQ, YWHAZ
Column: DataSheet3.XLSX-Sheet1-RB1_gastric_cancerPPI_core_target
Caption: Click here for additional data file

Genes (30): AKT1, APP, ARRB2, AURKA, BTRC, CHUK, CUL1, EGFR, HNRNPU, HSPA4, HSPA5, HSPA8, IKBKB, IKBKG, JUN, MAP2K4, MAP3K1, MAP3K3, MAP3K7, NFKB1, NFKBIA, RELA, RPS27A, SRC, TP53, TUBB, UBC, UBE2I, VCP, XPO1
Column: DataSheet3.XLSX-Sheet1-CK_gastric_cancer_PPI_core_target
Caption: Click here for additional data file

Genes (11): AKT1, APP, CUL1, EGFR, HNRNPU, HSPA5, IKBKG, TP53, UBC, VCP, XPO1
Column: DataSheet3.XLSX-Sheet1-Unnamed_8
Caption: Click here for additional data file

Paper: PMC9556731
